Paper: PMC4735977
Gene lists read by software from the paper's tables and supplementary files (Rummagene). Names were converted to human gene symbols, whatever the organism studied; row order is not kept.

Column: JIR2015-140819.nxml--Unnamed_1
Caption: according to the r, another 10 to MI, and still another 10 to MIr (**Table 1**)  Page for most related genesGene symbolC8orf30ACYGBCXXC1RASSF7SFI1UBIAD1TMEM161ACYHR1DDR1
Genes (9): BRAT1, CYBA, CYGB, DDR1, FGD3, OGFR, PI4KB, SFI1, UBIAD1

Column: JIR2015-140819.nxml--Unnamed_4
Caption: according to the r, another 10 to MI, and still another 10 to MIr (**Table 1**)  Page for most related genesGene symbolC8orf30ACYGBCXXC1RASSF7SFI1UBIAD1TMEM161ACYHR1DDR1
Genes (9): CAMKK1, DDR1, HEXD, HGH1, KAT2A, RASSF7, SPOUT1, TMEM161A, ZFTRAF1

Column: JIR2015-140819.nxml--Unnamed_7
Caption: according to the r, another 10 to MI, and still another 10 to MIr (**Table 1**)  Page for most related genesGene symbolC8orf30ACYGBCXXC1RASSF7SFI1UBIAD1TMEM161ACYHR1DDR1
Genes (9): CXXC1, CYGB, DDR1, HGH1, RASSF7, SFI1, TMEM161A, UBIAD1, ZFTRAF1
